Paper: PMC13562346 (part 1 of 3)
Source: Rummagene, which extracts columns of genes from supplementary tables. Genes are given as human symbols even where the study used another organism, and not in the table's order.

Column: 406_2026_2350_MOESM1_ESM.xlsx-Table_S3-Supplementary_Table_S3_MAGMA_gene-based_test_identified_1641_significant_genes_associated_with_BD
Genes (1561): STIMATE-MUSTN1, DDIT4L, TMEM115, MOB4, DOC2A, DHRS11, SERHL2, ZSCAN9, PATZ1, ACTL6B, RIMS4, TLCD4, FAM171A1, UTP18, SUPT6H, ITGAX, FOXO6, REV1, TSNAXIP1, ALAS1, TM6SF2, UBXN6, ZSCAN2, RBM33, MMP21, STAB1, DAGLA, ZNF655, FBXL17, IL17REL, RUNX1T1, APOA2, CILP2, ZNF445, CENPL, NT5DC1, TLCD4-RWDD3, MSANTD1, BEGAIN, TBC1D21, PCDHGA3, PI3, SCRN1, DRG1, NAB2, B4GALT2, SPIRE2, GBX2, PLD4, NBPF3, KCNK10, H4C8, ADK, PSMD14, AMBRA1, UFSP1, CSNK2B, CATSPER1, PC, EGR1, TRIM40, R3HCC1L, SLC10A5, HROB, TIMM29, TAOK2, OR5M1, GARNL3, PCDHB6, WDR83, CHAF1A, NEK8, MAGI2, KCNG1, ZNF324B, ZNF7, RRAS2, RBM4B, ZNF184, RBM26, FANCL, AZGP1, ZNF35, IRF3, GPSM1, TOP6BL, RING1, PGF, LGSN, CCDC148, FRK, YIF1A, RPL37A, CARM1, FKBP14, JPT1, ATP9A, CAMK2N2, SNAP91, ZSWIM5, CCDC61, CLIC1, PPP1R13B, CPS1, RBM24, PRAG1, AZIN1, PDE1C, ALMS1, BTBD9, NPEPPS, COG8, RIMKLA, G6PC3, MUSTN1, ZBTB7B, SMG6, FKBP2, SLC10A4, DOCK2, KMT2E, TMEM94, LEMD2, PRTG, TMCO6, BPHL, GNAI2, RBPMS2, SEPHS2, KLHL23, HYDIN, NDUFAB1, MRPS21, NAPA, PSKH1, RAB34, RHOD, XDH, EEF1A2, PTPRR, SEC14L4, FGF17, METTL9, BLTP1, OTUB1, HES4, ZFYVE21, KCNC2, PHPT1, MTERF3, KCNJ9, ARL11, LRMDA, DDX46, TAGAP, SACM1L, THUMPD3, BMAL1, QTRT1, PAG1, DSN1, CORO2B, LARS1, C2orf15, ENSA, RAB5A, ITGA3, CACNG2, DENND2A, ZDHHC8, SCRT1, MED24, ADRM1, SPPL3, VPS45, BLOC1S5, BLTP2, KIAA1143, VAX1, HLA-B, SETD1B, PRUNE1, PCDHAC2, ADAMTS19, TMEM42, EPHB4, ECT2L, OSBPL2, RIT2, CRY2, CCDC6, ZBBX, BTN3A1, STARD7, PRR12, ZBTB37, DOP1B, ZNF93, CPD, GABRA4, CAMKMT, DCST1, DUSP19, FBXO11, TMED6, MLH1, RWDD3, HSD17B8, SLC20A2, MCHR1, SEC24A, RPP21, C1orf167, TPM3, GRIK2, ZNF106, NKX6-2, RFX3, KLF10, FXR2, APOL5, FCER1G, NDUFS3, RIMS2, PNMT, SLTM, EBF1, RCBTB1, CCDC24, WDR73, GET4, MINDY1, WAC, AFF4, PARD6A, TLR9, DDX52, CPEB2, SLC44A4, NMUR2, STK39, MICOS10-NBL1, SMIM19, TPP2, NTM, MOSPD3, TAX1BP1, RPUSD2, MYBPC2, SEMA3G, ZDHHC24, HSPA13, RMDN3, HAUS2, ADCY2, PCDHB15, FADS3, SYNJ2, NT5C2, SCLT1, PCDHB16, ZSCAN12, STYX, CADM2, USP3, GFOD2, NFE2L2, BCL2L12, PCDHGA4, ITPR3, VPS39, SF3B2, VAC14, NKAPL, KIAA0930, CALCA, GNB3, SEMG1, SLC17A1, H2BC5, UBD, ZNHIT3, FAM180B, KCNG2, TSSK6, PSTPIP1, PTGIS, HCN1, JADE2, GNB2, ATP2B2, ATP1A3, DAPP1, DPH2, STK17B, DHODH, ANKRD11, HPS5, PTPRJ, ANKRD36, MRE11, PKP4, CCDC175, TERF2, SDC4, LRRC10, DAND5, EME1, TNFSF12-TNFSF13, FOS, H2BC13, OAZ2, CHN2, AFAP1L1, CHRM4, TLCD1, INSM2, GPR151, PCDHGA11, RBM6, AADACL4, CFAP90, FAM131A, PPME1, RABGEF1, ANKRD9, VRK2, SNAP23, TAMALIN, NT5DC2, LCAT, EGFL8, MKI67, PCDHGA10, BRD3, EYS, PCDHGB4, DND1, SENP3, POP7, ZNF829, ARTN, RBM25, RPTOR, OR12D3, GANC, ETV5, PROZ, FYN, TMTC1, BRF2, PLPP6, ZDHHC2, OVCA2, CMKLR2, M6PR, PIK3IP1, PRKAG1, CAVIN2, GNG7, ST3GAL2, POU2F2, MYO5B, PBK, H1-1, UIMC1, MCTP1, SPATS2L, C19orf38, SDF2, XPNPEP1, BRMS1L, RABGAP1L, ASPHD1, CTNND1, NEK4, PCDHB10, PHETA2, XRCC3, TSPYL4, TSPAN13, DIRAS1, ST3GAL4, RCOR2, SFTA2, ITIH1, TXNDC5, ATXN7L3, SLC12A4, H4C1, ZNF852, DAG1, PCBD2, CENPT, KCNJ3, FNDC5, MAPK1, PCDHGA8, PCDHA4, TTBK2, CINP, HLA-C, ZNF318, VASN, DNAAF5, IFT57, CCDC87, RAD51, CAMK2G, INSYN1, BTN2A2, MISO1, PCDHA11, CREB1, PPP1R16B, CNNM4, NRXN2, OR2J3, TMEM87A, BBS1, JADE1, PCDHA8, H2AC14, CACUL1, HIVEP3, NPTX1, CYB561D2, PPP4C, DEF8, SLC66A2, PBX2, PRPF6, PCDHB3, SNRNP200, PLCL1, C5orf24, VARS1, APOC3, CDCA3, LCMT2, CDC42BPA, TMEM200B, PCGF3, RPRD2, MACROD2, BBS5, DPP3, PRIMPOL, ARL6IP6, SPZ1, ZNF165, PCDHGA6, AGAP5, RCE1, PRPF3, EMC10, SNAP25, UBR1, KPTN, KCNN2, BCCIP, PTPRB, C11orf86, SLC12A9, RNF185, PCDHGA7, HDAC7, ITCH, EDF1, ARL4C, BTN3A3, ADGRV1, SERPINC1, AS3MT, ITGAL, RALY, RP1L1, UGGT2, ZNF322, TRIM27, SHISA9, ARVCF, HES6, LZTS1, REC114, BBX, UBE2E3, CIAO1, IFT80, NIPSNAP2, PCDHAC1, FAM151B, DNAJA3, STMP1, NDRG4, RAB1B, MYRF, PARP1, SIRPB1, FKBP5, NUTF2, LYG1, PLEKHO1, ANKRD36C, MZF1, DNAJC7, H4C13, ABLIM1, FASTKD4, PRRC2A, ZNF682, MRPS7, PCDHGB3, PTPRN2, CIB3, XPNPEP3, SPTBN2, KLC2, DCC, ALDOA, NRGN, LETM2, PAQR4, GDF1, TWF2, ANP32E, PCDHGB6, MSI1, ZNF101, SLA2, DNAJC11, SYNE1, CAMKK2, PKMYT1, RIN1, STAG3, SLC13A4, MADD, PCDHGB7, AGPAT1, GPR85, PIM3, EVL, DRC4, TRIM59, SUGCT, JAZF1, ABCD2, DCUN1D1, PCDHB4, HARS1, PCDHGA1, MSH5, PACS1, ZNF502, LSAMP, DEDD2, GALNT14, TMEM132B, KPNA4, MBTD1, PTPMT1, EDC4, TAT, ANKRD16, ZNF512, TMUB2, ZFYVE19, BSN, SLC48A1, KNL1, DDX56, MRM2, ABCB5, GDPD3, H2AZ1, CDC37L1, TOX, SP9, OR4A16, MSGN1, DHX8, GRIK4, METTL23, SMPD3, SSBP2, UBAP2L, ASPDH, KDM3B, STIMATE, AK5, MAGOH, FAM120AOS, SYT16, B4GALT3, TCF19, TFAP2B, HERC1, MCOLN1, DTX2, PTPRF, VWA7, KDM4A, GPM6A, A3GALT2, DCBLD1, INPP4B, PYROXD2, ASCC3, GOSR1, TCERG1, HTR6, DDN, THOP1, SORCS3, ADAM15, SCAMP1, DEPDC5, SYNRG, CARD9, NDUFS2, GRXCR2, PPP2R2B, ZDHHC6, INSYN2B, HPCA, ZNF609, ACTR5, C12orf43, TRMT2A, SPSB2, HARBI1, RBM14-RBM4, GET3, SLC39A3, TANK, PCDHGB1, ZNF541, IK, HPS6, PRDM7, ARFGAP3, CLCN2, DEDD, NKAIN2, DBNDD1, FHIP2A, ZAP70, SOWAHA, DENND1B, AAGAB, MSRA, RAB27B, EIF2B5, CENPA, FAM178B, VPS4A, GGT7, ECE2, MYO5A, SHROOM1, GUSB, COQ10B, PFDN2, F2R, ATIC, TMEM131, ARID2, PRSS35, RORB, BAG6, SLC17A3, CADPS, ASPH, CHP2, MAPK3, H1-0, OR2B2, CNTN5, STOX2, BAHD1, DHFR, SNAI3, CCDC25, TLCD3B, TMX2, KCNK12, CRK, FMNL2, SRPK2, TIE1, TMX1, BLOC1S2, KIF21A, SALL1, RAB19, SEMG2, MFSD2A, SLC7A6OS, DLGAP3, POR, CDC123, PCDHA3, TLL1, ANK3, TRIM39, SPINDOC, KSR2, KIF27, ZNF34, TRIM31, ABCC3, CELF1, KLF5, INPP4A, MMEL1, MYO18A, DIP2B, CYP17A1, POU6F2, CATSPER3, DNAJC12, EIF4G1, CYP7B1, CDKN2C, GABBR1, KDM2B, ANKRD49, TNNC1, BTBD18, SSPN, CEP170, IQCH, UQCC5, GARIN5A, HP, OGDH, ST8SIA6, SH3GL1, PCDHA10, HLA-DMA, SIK3, EPO, GGNBP2, PCDHGB2, JOSD2, SGSM1, TMIGD1, SMIM30, ZKSCAN4, CA14, PHC2, SYT1, ZNRF4, PCLO, PIPOX, AP4M1, C19orf81, MFHAS1, SRRM3, HSPD1, LTAP1, MRPS14, MRPS17, KPNB1, ZSCAN16, TFB2M, APBA2, NAGA, ZNF136, TP53INP2, NDUFA13, PPP1R14D, YJEFN3, KCTD13, NDST3, FAM124B, REEP2, MAP2K5, MRPS30, MAZ, MUC21, TMCO4, ATG4D, RIMS1, GGA2, SEC11A, IL2, STYXL1, ZNF446, ARHGEF25, DIP2A, GIPC2, ZDHHC21, MYOT, CCDC91, NFIA, HPD, PCDH17, BACH2, CAPN3, MRPL33, PBRM1, PROCA1, HYAL2, ARID5A, JPH1, TAF4, TOMM40L, PGBD1, WDR55, PLCH1, COX8A, DPEP1, PARP10, ZCCHC2, ZMYM1, MYO1C, PRR27, ITIH3, H3C11, TMEM231, MAML3, ARHGAP1, MED30, MLN, PIGC, TPI1, ANKRD40, GAL3ST3, KCNS1, GGA3, ZNF584, MACROD1, TARS2, WFDC5, ZMAT2, MTCL2, POFUT4, CSDE1, COL1A2, TTC34, ADRA2B, MAN2B2, CHST1, DNAJC3, ZNF660, C8orf34, ASTL, SACK1D, SH3RF2, FADS1, COL15A1, APH1A, LRFN5, H2BC15, DNLZ, ALOX5AP, MAMDC4, GPC2, OLA1, DEGS2, CWC22, ATP13A1, TMEM248, KYNU, ZNF804A, SLC17A2, PLEC, H3-3B, RTN4RL1, SLAIN2, CDH8, RAB1A, FRYL, ZNF664, FGF12, FAAP20, YARS1, HLF, GAL3ST1, SLC44A2, SLC4A9, SLC16A14, MCL1, PDF, LRRC4B, CCDC92, TMEM151A, GRINA, SIPA1L2, ATP6V1G2, RAP1GAP, CUL3, HOMER2, NMB, STXBP5, SMDT1, GIGYF1, PCDHA1, EARS2, DCST2, ATP2A2, COL6A1, MARK2, ADGRL2, GRIN2B, SIM1, NCAPH, ATOSA, HOMER3, HLA-DQB1, TXNDC9, ATG13, ZNF311, GAREM1, PCDHA7, NXPH2, BNC1, GPR83, SIPA1L3, CUL4A, SNX8, CST6, ITPRIPL1, UTP4, CDH13, CD47, ZPBP2, GRIN2A, LRCH4, PPT2, TSNARE1, TUSC2, IGIP, HAS3, PSMD9, GSDMA, PCDHA9, STARD9, PMFBP1, WSCD2, TRIP6, SAR1B, FAM229B, PHF3, BRD2, NUDT1, DGKZ, MRPS18B, DGKI, TENM4, KLHL41, TFR2, SLC2A8, MON1A, ZNF385D, ZNF107, XKR4, HTR1B, CERS1, C1orf54, SLC16A5, ATXN1L, CCAR2, ETF1, UBE2M, EMCN, SCAF8, LPP, CAMTA1, BRAF, ZAR1, PIGS, ERN2, BORCS7, SPG7, STK32A, HRH3, SYT13, TXNL4B, CUL9, SUMO2, ZNF831, IGSF23, CORO1A, SMC4, SLC17A4, RBFOX1, KRI1, TTBK1, KLRG1, TGOLN2, ZNF391, COX19, AJM1, RBM4, KREMEN1, YWHAE, TGFB1I1, NHSL3, BHLHE22, TRANK1, ESCO2, IL31, IDH3A, DNAJC17, CCS, PTPN2, NCOA6, TRIM28, INAFM1, GRM6, NFIX, MTBP, KCTD2, FABP7, ZNF821, WFDC12, KIF15, RPL9, WIPF3, REPIN1, KIF1A, TDP2, MSH2, ADCY6, ST3GAL3, HPR, GPR35, NMRAL1, MRPL15, EGR2, IPO13, CACNB2, ARHGAP17, IL21, CD40, NR1I3, TRIM38, IFRD2, TRIB2, PHC1, C15orf61, RHOJ, FAF1, LYG2, CERKL, CFAP141, PCDHA6, FAM135B, ASAP2, UQCRB, SPATA2L, SGIP1, MRPS33, EML1, H3C3, TLE1, GHITM, KCNJ15, CUTA, DDX49, TSGA10, SP8, HHIPL2, HSPE1, DHX32, ASIC2, ADAMTSL3, PPM1A, S100PBP, DHX35, KCTD7, DNAJB7, TRIM39-RPP21, FAM53C, NR4A2, FLOT2, ATP6V0B, CERS6, RANBP10, NOTCH4, PRSS50, SH3GL3, DNPH1, SYT12, PRKCA, PRSS16, ZKSCAN5, SP4, RAPGEF3, CKS1B, UROS, DDHD2, MDH2, SMAD3, DPEP3, MC1R, DKK3, PVR, PCDHA12, SLC22A7, TBKBP1, WHR1, RBM11, PPOX, DLL1, THRA, FOLH1, ELAVL4, PCDHGC3, OR2J1, ZKSCAN7, SNTB2, IL12A, CNTLN, DRD2, GLT8D1, EIF2S2, POM121L2, OSTM1, BTBD1, MIXL1, RPS6KA2, SLC38A7, GTF2H1, SLC6A9, SCAF11, SRF, TSPYL1, HSPE1-MOB4, TENT5A, TRPT1, ZKSCAN8, GMIP, FADS2, FAM120A, MAPKAPK3, SGCD, DGKG, RPLP0, SLC7A6, KCNMA1, BRMS1, ACTL8, ZNF385C, ZKSCAN3, GATAD2A, H3C12, AMT, NCAM1, KANSL3, CALCB, PCDHGA12, CHST11, DARS2, ATP11B, SYNPO2L, LIN9, H2AC16, MKNK2, CCL22, CACYBP, PRRT2, MAP1LC3A, BLK, FOXN3, DNAH10, LYSMD3, CRIP3, TENM2, SEMA3F, MUC22, HFE, SLX9, FRAT1, SLC5A6, GNPNAT1, MTURN, PLEKHA2, TRIM15, KIT, NAA40, NDUFA6, APEH, ZNF197, PCDHGA2, RMI2, ATAD2B, SRRT, PRKCZ, PAGR1, SAMD10, H2AC6, USP10, KDM5A, SHANK3, PRR15L, SFPQ, GNRH1, PLAC8L1, ADAD1, CD300A, NSF, ZNF132, AGER, ZSCAN31, AGRP, PCDHA5, GNAS, BTN2A1, PCDHA2, GSDMB, TSPAN3, HDAC4, FEN1, FBXL22, NKIRAS2, CIMIP6, MSH3, PCDHGA5, PLA2G1B, RBPJL, CPNE7, OR51B6, FURIN, INVS, LIMK2, MYCL, L3HYPDH, RYBP, LRP8, PVRIG, ALK, ST13, UNC119B, DNAJC5, AMIGO1, GPSM3, FES, ORMDL3, ZNF345, PRM2, GNL3, PCDHB7, MDGA2, KLB, BICRA, ZNF880, C16orf86, CCDC32, HIC1, HLA-F, EHD4, TMEM101, CTXN3, PIGU, CACNA1C, SH3RF3, CZIB, BTN1A1, LSM2, ZCCHC7, ZKSCAN1, HSPA9, C6orf15, EHMT2, INO80E, COBL, CSTF2T, SPCS1, MRPL11, PSMC6, CDAN1, SLC8A1, TRIM26, PLXNA4, ZNF512B, ATXN7L1, SLC35E2B, UBA7, SEC24C, ZNF592, OR5D18, EIF4ENIF1, POLDIP3, ATAT1, MUCL3, CTSF, TM6SF1, WBP2NL, COL11A2, TMEM178B, SHANK2, ARL14EP, THAP5, TBX6, MEP1B, MINAR2, ATXN1, TUBB, MRTFA, AP1G1, PSMD3, GGT1, PCDHA13, GOPC, RNF5, RFTN2, FIMP1, MMD, ZSWIM8, NEK7, LRFN4, LYRM9, RGS7, MRPL13, LUC7L3, MPDU1, DGCR8, CYP1A1, QKI, ZMYND11, JMJD6, NUDT2, CWF19L1, MINDY2, COA5, ENAH, ALPK3, GABRA6, RXRB, MATN4, SLC22A12, SYNGAP1, RGS17, SP2, SLF1, MARS2, NDRG3, CITED2, KLHL26, UNC50, ACR, RBKS, ST8SIA5, SFI1, PCBP3, ZFAND3, JKAMP, BPNT1, GRM5, EIF5B, CNOT1, BOLL, PALM2AKAP2, TNR, PRKD1, ERF, PTDSS1, HS6ST3, SLC4A1, GLYCTK, CPT2, ANK2, PBX4, UBXN2A, SFMBT1, CACNA1D, CCDC66, NDST2, HARS2, SNRPD3, MTMR14, KLHDC10, PSORS1C1, APOM, IARS2, TBR1, LRRC57, RBM14, PIGW, LOXL4, AFF1, ARL3, SNX16, ERBB4, SHTN1, ASB16, PNPLA8, PHF7, MLEC, SCAF1, TCF4, SLC29A2, VWA5B2, SETD6, LMAN2L, CAAP1, MST1, ADD3, SMC2, MAD1L1, LRRFIP2, TMEM127, PTK7, SRR, ARMC7, EDIL3, RGS12, MPND, HAPLN4, ZBTB45, BTBD2, INAVA, NIP7, TMEM219, ZNF276, FHOD3, SLC27A5, MATCAP2, PRKCB, RNF19B, HDGFL3, KCNJ10, CPT1B, SHBG, SAT2, SYT14, ZNF365, TCF25, DYNLRB1, COP1, NDUFA2, PTRH2, ZHX1, NDFIP2, NR1H3, SEC14L6, KLF12, ELOVL1, THBS4, CCT2, MYO19, TTC7B, CORO7, MPL, KLC1, PLA2G2E, CHTF8, TNFSF12, MYO16, OCIAD1, GSDME, SLC6A1, CEACAM19, COL20A1, POLR2H, C2, WDR82, MTSS2, FANCA, DSG3, ILF3, PCID2, GRIK5, KLHDC9, NUP85, ENTREP2, BABAM2, TTYH3, IST1, NACAD, SLC4A10, STK4, PSMB10, NRCAM, FBXO24, COL10A1, IRF2, MRM1, MYBPC3, RNFT1, MYBPHL, PCDHGA9, DDB2, STAM2, ATP5PD, LRRC75B, HDAC5, WNK2, UBTF, ADO, SLC4A2, ZNF501, CRACDL, CNTN6, PTP4A1, BCL11B, DDR1, DNAJB9, LRRC59, PPP1R18, TET2, VAMP8, ACHE, MED19, BACE1, ANO4, ECM1, TAF6, GALNT10, NT5C, ALG3, CLPS, MCCC1, BTN3A2, OSBPL9, RBM27, CPSF6, RALGAPA1, ADAMTS4, KCNB1, RNF111, TTC12, FOXG1, GPR75, UCKL1, PLEKHA8, FBH1, CORO7-PAM16, ITIH4, GPANK1, C6orf136, HLA-DQA1, C4orf33, ESRP2, TYR, RBMS3, CHUK, TMEM258, PHACTR1, GLIS2, TASOR, SF3B1, KCNIP2, ABT1, CNIH2, NBAS, SUN1, PPP1R14B, RPS6KB1, HMOX2, H1-5, PBXIP1, PRDM11, NBL1, PACSIN2, ZDHHC5, ZNF382

Column: 406_2026_2350_MOESM1_ESM.xlsx-Table_S3-Unnamed_1
Genes (1538): HSD17B8, PHF3, SPTBN2, PRKCZ, GNPNAT1, ADCY2, HDAC5, ILF3, INO80E, DLGAP3, ZKSCAN8, STK17B, GRXCR2, PARP10, ASCC3, ZMYM1, PYROXD2, ANK2, IRF2, UTP18, SMIM30, COA5, RBM4B, AZIN1, SLC16A5, GRM5, UBAP2L, C19orf81, CYP1A1, RAB1B, RGS17, ARID5A, RBM33, MRE11, PPP1R13B, ZNF382, MZF1, ZDHHC5, SIPA1L2, DGKI, AP4M1, RBMS3, RRAS2, RBM26, PACS1, HARBI1, CSTF2T, DENND2A, CORO7, EARS2, ZDHHC2, TTYH3, IQCH, MRPS33, NPTX1, H2AZ1, CAAP1, TRIM59, ST13, PHC2, AGPAT1, RHOD, PCDHGA1, DND1, ENAH, PRKAG1, LOXL4, NMB, SMC2, RPLP0, PBK, CYP7B1, SPATS2L, SEMA3G, FAM131A, CWC22, PCDHGB1, BRAF, LRRC10, PMFBP1, TMEM94, DNPH1, OR2J3, TRIM28, RNFT1, APOM, KIF27, RORB, SYNE1, STARD9, KIF21A, EBF1, GTF2H1, ANKRD49, ZFYVE19, IPO13, CFAP141, SLC66A2, CENPA, TRIB2, ZMYND11, SLC4A1, ANKRD16, CIMIP6, KCTD7, RBPMS2, MRPL33, DDN, TFB2M, FADS3, RYBP, HMOX2, COL15A1, COL1A2, MRPS30, TCF4, PCDHB3, CYB561D2, STAM2, GET4, SP2, SMIM19, KLHDC10, NT5C, HCN1, DCST1, NR4A2, H1-5, ZSWIM8, KIAA1143, FAM178B, LIMK2, ENSA, TAGAP, ZMAT2, IGSF23, OGDH, ARVCF, ABT1, OTUB1, RNF19B, ANKRD11, GNB3, RPS6KA2, TSNAXIP1, TCF25, GNL3, WNK2, CNTN5, LCAT, SH3RF3, MON1A, MUSTN1, TTBK2, SF3B2, CDC123, PRR27, KDM3B, SAR1B, TAMALIN, MSI1, KSR2, SMC4, LYSMD3, NRCAM, ANKRD9, IGIP, BSN, ST8SIA6, SACM1L, ZNF136, ZNF132, TARS2, HSPE1-MOB4, BAHD1, TMX1, TMEM42, TSNARE1, PATZ1, MARS2, GSDMB, H2BC4, PSORS1C1, TUBB, NT5C2, IL12A, GPR83, STARD7, HLA-DQB1, FYN, PCBP3, PCDHGA12, HOMER3, SFMBT1, DIP2B, GHITM, FOLH1, ECM1, ZNRF4, CINP, KCNB1, ARID2, HDAC7, MAN2B2, TMIGD1, CST6, QKI, TRIM39-RPP21, MINDY2, TOMM40L, RTN4RL1, MAP2K5, UBXN2A, GSDME, SAT2, PLA2G1B, MARK2, POFUT4, DNAH10, SLC44A4, GPM6A, AGAP5, C6orf136, NDST3, CPS1, GAL3ST1, DLL1, DPP3, POLR2H, ARL14EP, EIF2S2, GLT8D1, NMUR2, PLEKHA8, ALG3, EFL1, ATP13A1, YWHAE, SPCS1, BTN1A1, STAG3, ZKSCAN3, PTPRF, ASB16, SMG6, MYCL, DDX56, BLK, SMAD3, GPR75, DDIT4L, GGT1, BBS5, ZBBX, OCIAD1, TOX, CRIP3, SLC22A12, ASPHD1, IL31, ACR, INAVA, TMEM101, SLC10A5, PTPMT1, COBL, CCT2, CAMKMT, S100PBP, NEK8, ZNF682, FASTKD4, SYT1, WDR55, GRIK5, RCBTB1, PSMD3, PKMYT1, PARP1, ZBTB37, STIMATE, SLC10A4, TMEM115, ABCC3, RPTOR, DNAJC17, OR5M1, APOL5, DDX49, TRMT2A, BRMS1, SLC39A3, TAF4, PCDHA10, SLC27A5, ZNF446, LRP8, C1orf167, THAP5, DARS2, GRINA, PCDHGA2, FAM229B, DYNLRB1, MYO16, REPIN1, MCHR1, TMCO4, TXNDC5, RBM25, WSCD2, MOB4, OR2J1, PDE1C, PLEC, ITGAX, LRRFIP2, TRIM27, USP3, PBXIP1, GET3, AZGP1, PPT2, CHRM4, TMEM219, HES4, NDRG4, BPHL, SFI1, ZNF655, LZTS1, SRRT, SLC16A14, PSTPIP1, ASIC2, MST1, M6PR, SFTA2, PCDHGA5, IFT57, ZKSCAN7, STK32A, TNR, SF3B1, DAG1, PARD6A, CDH13, STOX2, IRF3, TMEM258, HDAC4, BCL11B, REV1, BTN3A2, ZBTB7B, NUDT1, HYAL2, ZNF852, SLC2A8, CD47, NBAS, CEACAM19, MRPL13, UBXN6, MISO1, KCNIP2, NFIX, ZNF541, NUDT2, RMI2, STK4, TBC1D21, DUSP19, KCNG2, SLC29A2, KLF10, DSN1, PACSIN2, APBA2, APOA2, TNFSF12-TNFSF13, CPD, LRRC57, KPTN, PHETA2, TENM4, GSDMA, TFR2, CHP2, MYO5B, TAOK2, CDAN1, DEGS2, MOSPD3, EHMT2, ZBTB45, SLC6A1, HIC1, INSYN2B, CAMK2G, HERC1, CPT2, BBS1, TTBK1, TGOLN2, SHBG, NBPF3, RPUSD2, TAT, IL21, SLC5A6, SLC17A3, NFE2L2, TIMM29, PCDHGA4, ST8SIA5, NPEPPS, CD300A, ZNF880, MYOT, ST3GAL2, ZNF584, EME1, COL6A1, MYBPC3, FANCA, PAG1, HSPD1, PALM2AKAP2, TMEM131, BBX, CACYBP, RBKS, PTPRR, FBXL17, TLCD3B, MSRA, HSPE1, ZNF184, PHPT1, ZNF318, BLOC1S5, RABGAP1L, TSGA10, VPS39, FRAT1, SEC14L4, TTC7B, HLA-F, YJEFN3, KLB, ATAD2B, DBNDD1, VWA5B2, ZCCHC2, MBTD1, OR5D18, XRCC3, SCRN1, CHUK, BORCS7, EIF4G1, HAPLN4, EDC4, HARS2, SNTB2, NTM, KLHDC9, TM6SF2, SPATA2L, ANKRD36C, TMCO6, BACH2, BTN2A1, RFTN2, TTC34, GARIN5A, VWA7, HLA-DMA, HLA-B, TSSK6, TYR, WDR73, NSF, PTPRJ, ZNF34, HAUS2, ZDHHC21, NMRAL1, HFE, SRRM3, H4C8, ERBB4, DSG3, SPIRE2, DEF8, PCDHA4, POU2F2, YARS1, SRF, BICRA, KDM2B, G6PC3, WAC, MYO5A, CCAR2, TNNC1, STK39, HLA-C, OR4A16, FGF17, DRD2, TLCD1, MCTP1, ZSWIM5, TMUB2, DNAJC7, RIMS2, BTN3A1, CCDC25, KPNA4, LCMT2, TLE1, INVS, RAB34, PRKD1, THRA, ATP2B2, MAML3, MYRF, MPDU1, DIRAS1, PIGC, MTERF3, DENND1B, CTXN3, LRRC4B, KMT2E, NCOA6, ANKRD40, HES6, FLOT2, AGRP, SUPT6H, FADS2, EIF4ENIF1, TOP6BL, NDUFS2, CMKLR2, RALGAPA1, AJM1, GATAD2A, BTBD18, GLYCTK, CATSPER3, NACAD, ARTN, TRIM31, NFIA, PAQR4, MPND, COL10A1, LMAN2L, LPP, C4orf33, TMED6, TLR9, NAPA, ECE2, TENT5A, TM6SF1, SGSM1, ZDHHC6, KCNJ9, MAP1LC3A, PKP4, GLIS2, GDF1, DEPDC5, ALAS1, BOLL, SHANK2, RBM27, SEC24C, PIGU, BPNT1, KCNJ3, PCDHB10, GAL3ST3, PLEKHA2, CHTF8, HPS6, FRK, OSTM1, CAVIN2, ADRM1, TPI1, MTCL2, H2AC6, GPSM3, PCDHGA9, RIT2, BLOC1S2, KCNN2, CD40, EMC10, ELAVL4, TRIP6, RIMS4, OR12D3, ZNF512, DNAJC12, APOC3, B4GALT2, CA14, PHACTR1, ALK, TSPAN3, REEP2, TSPAN13, MATN4, TMEM151A, ZNF609, RANBP10, CACNB2, ITIH4, PPP2R2B, NDUFAB1, CUL4A, TPP2, PBX4, DAND5, MTURN, HAS3, AMIGO1, RBM6, CLPS, ATIC, GPR35, VAC14, RAB19, CADM2, BMAL1, SGCD, TDP2, GRIN2A, QTRT1, SNAP91, LIN9, GANC, SLC7A6OS, ITGAL, C6orf15, GPR151, RBM11, ARL4C, KIT, PRM2, MSANTD1, MEP1B, SERHL2, H1-0, DNAJA3, CHN2, BTN3A3, ITPRIPL1, NUP85, CPSF6, RIN1, ATP5PD, PNPLA8, ABCB5, MAGI2, H2BC13, UBE2E3, CDC37L1, RIMKLA, L3HYPDH, MTBP, CAPN3, NKX6-2, RCE1, H3C12, SPSB2, XPNPEP1, NKIRAS2, KDM4A, ACTL8, ZFAND3, KCNJ10, CRY2, TBX6, CCDC61, ATP1A3, FBXO11, C8orf34, CALCB, SLC4A9, CHST1, GARNL3, PCDHGA6, PCDHAC2, CYP17A1, PGBD1, MPL, MLN, ZPBP2, PHC1, CPT1B, RPS6KB1, ITCH, RBPJL, SDF2, PLPP6, PCDHA11, GIGYF1, PCDHGB6, RMDN3, DPEP1, FBH1, C2, UNC119B, SLC6A9, GRIK2, DHFR, AGER, PCDHGA7, ATOSA, ADCY6, KYNU, HYDIN, PRDM11, ZCCHC7, KLC2, ATXN1L, HTR1B, BABAM2, SYT12, ZKSCAN4, SIM1, PCDHGB4, SNAP25, WHR1, RPP21, TSPYL1, CTSF, SLA2, HDGFL3, RCOR2, COX19, CUTA, ZSCAN2, PIGS, MSH3, ALDOA, CNTN6, ADK, DDR1, EEF1A2, PSMC6, DDX46, ADAMTSL3, SNRPD3, ENTREP2, OR2B2, PCDHA6, PCDHAC1, PCDHB6, MYO1C, BTN2A2, USP10, KCNG1, GALNT14, POR, SEC11A, ZNF502, ST3GAL4, CZIB, RHOJ, SLC35E2B, EPO, IL17REL, MLH1, SH3RF2, GNAI2, EDIL3, XKR4, PRIMPOL, KCNC2, UNC50, INPP4A, HROB, UGGT2, NDUFA2, HLA-DQA1, MKI67, CCDC66, PCDHA2, PROZ, FANCL, SENP3, NHSL3, TAX1BP1, SH3GL1, SLC4A10, BTBD2, HIVEP3, ADAMTS19, GPC2, PNMT, RBM14-RBM4, ANP32E, IK, BNC1, FGF12, SNAP23, PCID2, TMX2, SUGCT, AAGAB, UCKL1, IDH3A, JPH1, CLIC1, MACROD1, TENM2, PCDHGB2, MLEC, TLCD4, SOWAHA, HRH3, GNAS, ATP6V0B, SDC4, CKS1B, ITGA3, AADACL4, BLTP2, YIF1A, ZNF831, KDM5A, GGA2, GAREM1, MDGA2, ATXN7L3, CORO1A, VARS1, CENPT, CCDC87, AFF1, DAPP1, ADAMTS4, CCDC91, SEC14L6, ZDHHC24, MTSS2, TBR1, MAZ, ZSCAN31, ACHE, FKBP5, FAM124B, FXR2, GNRH1, KREMEN1, PIPOX, PTP4A1, SNAI3, ZNF324B, ARL6IP6, RING1, KRI1, FKBP2, RAD51, EIF5B, UBR1, SUMO2, SPZ1, NIPSNAP2, GFOD2, FOS, SORCS3, MYBPC2, TFAP2B, CNIH2, JADE1, EVL, RAPGEF3, DDB2, POM121L2, SIK3, KCNK10, FBXL22, XPNPEP3, CAMKK2, PCGF3, MMEL1, STIMATE-MUSTN1, MINAR2, EML1, STYXL1, NOTCH4, RBM24, NCAPH, MIXL1, ZNF93, TP53INP2, RBM4, PRKCA, GDPD3, ZNF445, GUSB, CRACDL, ACTR5, PLEKHO1, ADAM15, ZNF501, PRRC2A, CCDC92, NDFIP2, BAG6, H3-3B, RNF111, JKAMP, MYBPHL, FRYL, HHIPL2, DIP2A, TRIM26, FAM53C, GPSM1, MKNK2, WFDC5, GBX2, CILP2, ZKSCAN5, AFF4, GNG7, LYG1, IL2, SPPL3, CCDC24, REC114, GPR85, TNFSF12, FMNL2, DAGLA, KNL1, LSM2, HLF, KCNMA1, PCDHGC3, AS3MT, CACNA1D, SMPD3, ZFYVE21, ASTL, SLC12A4, DDHD2, UBD, KIAA0930, ATP2A2, C12orf43, ZNF345, STMP1, MUC21, MAPKAPK3, BRD3, CAMK2N2, CERS6, UFSP1, SYNGAP1, CCDC148, INSYN1, RBFOX1, RABGEF1, SP4, TCERG1, CDKN2C, FHIP2A, H2BC15, HPD, LYG2, GNB2, PCDHB7, TWF2, TMEM87A, C11orf86, ZNF35, SMDT1, ZDHHC8, ZKSCAN1, FABP7, UIMC1, JAZF1, THBS4, BLTP1, ANO4, BEGAIN, A3GALT2, BTBD9, RAB27B, CCDC32, IFT80, MED19, PRUNE1, ABCD2, MUC22, UBE2M, MSH5, MCCC1, VPS45, THUMPD3, CSNK2B, ARHGAP17, NT5DC1, ESRP2, PCDH17, CORO2B, MFSD2A, LRCH4, KCNK12, NT5DC2, ATG13, SAMD10, LYRM9, PRR15L, ATXN1, PPME1, HPR, CADPS, GGT7, TRIM39, NUTF2, EYS, JOSD2, GABRA6, IFRD2, SHANK3, PCDHA1, CHAF1A, PVRIG, DNAJC3, F2R, DOCK2, ASPDH, NRXN2, DCBLD1, PCDHGB3, PDF, SYT13, MADD, ARL3, SSPN, TMEM231, FEN1, MTMR14, C15orf61, RP1L1, PTPN2, TET2, DNAAF5, PRRT2, SCLT1, POP7, TRIM15, KLC1, TXNDC9, FOXG1, DNAJC11, NDUFS3, DHX35, MC1R, CALCA, IARS2, ZNF821, CCS, SEC24A, ARFGAP3, SLC44A2, EGR2, NAB2, ZNF804A, DOP1B, SYT16, SCAF8, RGS12, AFAP1L1, SLX9, ZNF101, SLC17A4, BRD2, PCDHA12, FOXN3, FAF1, POLDIP3, TXNL4B, BRMS1L, DRG1, H1-1, ZAP70, ITIH3, SERPINC1, NDUFA13, PVR, ANK3, TRIM38, SUN1, METTL9, AP1G1, MAGOH, FAM171A1, CCL22, MATCAP2, ALOX5AP, SRPK2, LRFN5, PC, HARS1, MMD, PCDHGA10, PTDSS1, SH3GL3, MCL1, ADD3, RAP1GAP, SEMG1, DPEP3, KLRG1, C16orf86, SHISA9, FIMP1, NR1I3, SGIP1, SLC48A1, PSMB10, DCC, DNAJC5, PPP1R14B, PRSS16, OAZ2, PRR12, CLCN2, SCAMP1, TRANK1, LUC7L3, STXBP5, ALMS1, MAD1L1, ZNF592, DEDD2, PRDM7, ERN2, PLCH1, PLAC8L1, CARD9, DGCR8, NAA40, LRRC75B, CDCA3, WBP2NL, OLA1, SLC17A1, ARL11, DNAJB9, ADAD1, RIMS1, PCDHA9, SETD1B, MUCL3, CUL3, RGS7, CDC42BPA, C19orf38, INAFM1, CERKL, FADS1, ANKRD36, PIK3IP1, CEP170, KIF15, DHX8, ZSCAN9, ZNF385D, DRC4, BCL2L12, ADGRL2, PLXNA4, TCF19, KLF5, SIRPB1, MRPL11, SYNPO2L, SP8, GMIP, KLHL41, KLHL26, MAMDC4, ETV5, FBXO24, NDUFA6, COQ10B, MED24, ZNF365, INSM2, CCDC6, ARHGAP1, COX8A, ITIH1, TAF6, TGFB1I1, SETD6, SHTN1, HS6ST3, VAX1, TRIM40, PCDHA5, CRK, ETF1, SLC4A2, ALPK3, SNX8, CPEB2, SFPQ, HP, PCDHGA8, NR1H3, PRSS35, BCCIP, XDH, TANK, SIPA1L3, PTPRB, MSGN1, PCBD2, DEDD, PCDHA7, MRM2, KCTD2, KCTD13, ATAT1, PRKCB, LRMDA, PIM3, GRM6, SLC13A4, CDH8, ZNF829, COL20A1, NXPH2, RNF185, CITED2, TMTC1, ATP6V1G2, PTRH2, PLCL1, KANSL3, AK5, CUL9, GRIN2B, TLCD4-RWDD3, PCDHA8, CATSPER1, DHX32, ZNF512B, SP9, KLF12, LSAMP, PPP1R18, MRTFA, MACROD2, MRPS14, NDRG3, NRGN, DTX2, DGKG, RPRD2, GOPC, CAMTA1, SNRNP200, SEMG2, JPT1, MFHAS1, TRPT1, FAM180B, DPH2, CREB1, ST3GAL3, LGSN, ATP11B, APEH, LRRC59, RALY, VRK2, JADE2, METTL23, EMCN, GOSR1, ESCO2, NKAIN2, FAAP20, GALNT10, TERF2, NCAM1, TASOR, GABBR1, RFX3, ZNF311, SLC22A7, COG8, SLC8A1, PHF7, LARS1, PGF, HSPA9, PCDHGA3, PSMD9, NKAPL, ORMDL3, CCDC175, STAB1, FOXO6, SLTM, PBRM1, EGR1, MDH2, KCNJ15, BRF2, HOMER2, HSPA13, MINDY1, LEMD2, EGFL8, FAM120A, CSDE1, PRTG, CNNM4, RAB5A, COP1, SEPHS2, WIPF3, SRR, AMBRA1, SYNJ2, CACNA1C, MAPK1, MCOLN1, FNDC5, TMEM200B, PTGIS, MRPS18B, CNTLN, WFDC12, CIB3, PPOX, PCLO, CIAO1, STYX, CERS1, ADGRV1, B4GALT3, SPINDOC, ARHGEF25, COL11A2, SHROOM1, OSBPL9, CTNND1, ZHX1, PLD4, CWF19L1, C1orf54, RAB1A, OVCA2, ASAP2, ZNF385C, ECT2L, PRPF6, CPNE7, ELOVL1, ZNF276, ZNF106, PLA2G2E, SPG7, TBKBP1, CACNG2, GPANK1, ERF, RBM14, ZNF107, PPP1R16B, C5orf24, NEK7, DGKZ, VASN, SCAF11, VAMP8, MRPS17, POU6F2, PCDHGA11, DOC2A, KIF1A, PCDHA13, RPL37A, SLC20A2, ZNF7, PBX2, PSKH1, ZSCAN16, AMT, DCUN1D1, ZNF165, DNLZ, NEK4, ZAR1, RXRB, MSH2, MRPL15, OSBPL2, CARM1, MED30, TSPYL4, ZSCAN12, SLC38A7, CCDC188, ZNF664, RUNX1T1, UBA7, UROS, FCER1G, SCAF1, GGA3, MMP21, DKK3, WDR83, EHD4, PSMD14, ASPH, SSBP2, RPL9, DCST2, ADO, WDR82, CACUL1, GIPC2, FAM151B, SLF1, PCDHA3, TMEM132B, TPM3, TTC12, EDF1, BTBD1, SLC12A9, TUSC2, ACTL6B, APH1A, UQCC5, EIF2B5, GRIK4, LETM2, ZNF660, TLL1, ABLIM1, INPP4B, PCDHB4, FKBP14, SALL1, MYO18A, JMJD6, PROCA1, HPCA, SEMA3F, TMEM178B, HPS5, IST1, ATXN7L1, CHST11, PPP4C, SLC7A6, DHODH, KCNS1, CENPL, KPNB1, ITPR3, EPHB4, FAM120AOS, CELF1, H2BC5, TIE1, NDST2, SLAIN2, PFDN2, THOP1, OR51B6, FURIN, CNOT1, CORO7-PAM16, SNX16, NAGA, PRPF3, SLC17A2, PTK7, CFAP90, ATP9A, PTPRN2, TMEM248, PPM1A, ARMC7, FHOD3, HTR6, MAPK3, ZNF391, LTAP1, VPS4A, PCDHGB7, ATG4D, ZNF322, BHLHE22, DNAJB7, PCDHB15, SACK1D, RNF5, PI3, R3HCC1L, SYT14, UBTF, GABRA4, MRPS7, LRFN4, UQCRB, UTP4, TMEM127, RWDD3, BACE1, PPP1R14D, NIP7, FAM135B, FES
